Paper: PMC7236598
Source: Rummagene, which extracts columns of genes from supplementary tables. Genes are given as human symbols even where the study used another organism, and not in the table's order.

Column: v1.xml-Table_1-Carcinoma-associated_antigens
Genes (10): EGFR, EPCAM, ERBB2, FOLH1, MUC1, MUC16, PAGE4, PSCA, TARP, VEGFA
